Paper: PMC13214455
Gene lists read by software from the paper's tables and supplementary files (Rummagene). Names were converted to human gene symbols, whatever the organism studied; row order is not kept.

Column: 10020_2026_1473_MOESM2_ESM.xlsx-Table_S4-Table_S4_Details_of_235_genes_significantly_differentially_expressed_in_GB1_compared_to_GB2_tumors
Genes (223): ABI3 ADA2 ADAMDEC1 AGAP2 ANKS6 ARHGAP15 ARHGAP25 ARHGAP30 ATP8A1 AUH B3GNT9 BANK1 BCR BRD3 CARD8 CC2D2B CCL19 CCL22 CCL5 CCR2 CCR4 CCR5 CCR6 CCR7 CD163L1 CD2 CD200R1 CD226 CD27 CD28 CD37 CD38 CD3D CD3E CD3G CD48 CD79A CD79B CD96 CDC14A CHCHD6 CIZ1 CLEC10A CLIC2 CMIP CORO1A CORO2A CPSF6 CRKL CSF2RB CST7 CTLA4 CXCR3 CXCR6 CYFIP2 CYSLTR1 DAB2IP DCANP1 DIAPH2 DNAH1 DOCK10 DOCK2 ELMO1 EPC1 EXOC6 FAM110D FAM120A FAM162B FAR2 FCN1 FCRLA FGL2 FOXP3 FUBP3 GAPT GCH1 GIMAP1 GIMAP6 GIMAP8 GIT1 GLIPR1 GNB5 GOLGA2 GPR107 GPR132 GPR15 GPR160 GPR171 GPR174 GPRC5C GRAP2 GXYLT1 HBB HELB ICOS IKZF1 IKZF3 IL10RA IL21R IL2RB IL2RG IL7R IRF2BP2 IRF4 IRF8 ITGA4 ITGAL ITGB7 ITK ITM2A ITPR3 JCHAIN KBTBD8 KCNA3 KLHL6 KLRB1 LACC1 LAMA5 LAT LAX1 LCK LGALS2 LIMD2 LRRK2 LSM14B LY9 MAN1C1 MAP4K1 MCOLN2 ME2 METTL25B MFNG MGAT4A MORC2 MRPL45 MSL3 MVB12B N4BP2L1 NCF1 NCF4 NGLY1 NLRC3 NRCAM OLFML2A P2RY10 P2RY13 P2RY14 PARP15 PDCD1 PEDS1 PHF11 PIK3R3 PLAC8 PLXNA1 PPP1R16B PPP2R5D PRPF6 PSPC1 PSTPIP1 PTGDS PTPN7 PTPRC PTPRCAP PVRIG PYHIN1 QPRT RAI1 RAMP3 RASGRP2 RCHY1 RETREG3 RIN2 RINL RIPOR2 RNF125 RXRA SAMD1 SAMHD1 SELE SELP SERPINB9 SH2D1A SIT1 SKAP1 SLA2 SLAMF6 SLAMF7 SNX20 SOCS2 SOX12 SP140 SPATA31H1 SPTLC1 ST8SIA4 STAP1 SUSD3 TACC2 TBC1D10C TBC1D9 TESC TFEC THEMIS TIGIT TLR7 TMC8 TMEM156 TNS4 TOR3A TRAF3IP3 TRANK1 TRAT1 TSPOAP1 UBASH3A UBE2R2 WDFY4 XCL2 ZAP70 ZBP1 ZDHHC8 ZER1 ZNF101 ZNF366 ZNF831

Column: 10020_2026_1473_MOESM2_ESM.xlsx-Table_S6-Table_S6_Details_of_561_genes_significantly_differentially_expressed_in_HN1_compared_to_HN2_tumors_of_TCGA-HNSC
Genes (511): ABHD2 ABI3 ABO ACER1 ACSL5 ACTA1 ACTN2 ADAMDEC1 ADPRHL1 AGER AGT AIF1 AIM2 AMACR AMN1 ANKRD2 ANXA2R AOAH APOBEC3A APOBEC3G APOBR APOC2 APOL3 APOL6 ARHGAP15 ARHGAP30 ARHGAP4 ARHGAP9 ARHGDIB ARTN ATP6V1E2 AXIN2 B2M B4GALNT4 B4GALT4 BATF BATF2 BCL2A1 BIN2 BST2 BTN3A1 BTN3A2 BTN3A3 C1QA C1QB C1QC C1orf162 C2 C2orf81 C3AR1 C5AR1 CACNA2D3 CALB2 CALHM6 CAMK2B CARD16 CASP1 CAVIN2 CCL3 CCL4 CCL4L2 CCL5 CCL8 CCNJL CCR1 CCR5 CD14 CD163 CD2 CD209 CD247 CD27 CD274 CD300A CD37 CD3D CD3E CD3G CD4 CD48 CD5 CD52 CD53 CD6 CD69 CD7 CD72 CD74 CD86 CD8A CD8B CD9 CD96 CDC45 CDCA7 CDK14 CFB CIITA CILP CLDN3 CLEC2B CLEC4A CLEC4E CMKLR1 CMPK2 CMTM4 CMYA5 COCH CORO1A COX6A2 CRISPLD1 CSAG2 CSF1 CSF1R CSF2RA CSRNP1 CST7 CTSS CTSW CXCL10 CXCL11 CXCL2 CXCL9 CXCR3 CXCR6 CYBB CYP24A1 CYP2R1 CYTH4 CYTIP DACT1 DDX60 DIP2C DLK1 DLX5 DNAH17 DNM1 DOCK2 DOK2 DOK3 DPYSL4 DTNA DUOXA2 DUSP1 DYNC1I1 EDIL3 EFHD1 ELAPOR1 EPSTI1 ERAP2 ETV7 EVI2A EXOC3L1 F10 F2RL2 FABP6 FAM171B FAM20A FBN2 FCER1G FCGR1A FCGR2A FCGR3A FERMT3 FGF12 FGL2 FHL1 FLNC FLT3LG FMNL1 FOLH1 FOS FZD1 GABRA3 GBP1 GBP2 GBP4 GDA GGTA1 GIMAP4 GIMAP5 GIMAP7 GLI2 GMFG GNGT2 GNLY GPC6 GPR132 GPR183 GPX7 GSDMB GSDMD GSPT2 GSTA1 GSTO2 GZMA GZMB GZMH GZMK GZMM HACD4 HAVCR2 HCST HERC5 HERC6 HFE HID1 HLA-A HLA-B HLA-C HLA-DMA HLA-DMB HLA-DPA1 HLA-DPB1 HLA-DQA1 HLA-DQB1 HLA-DRA HLA-DRB1 HLA-E HLA-F HOXD13 HS6ST2 HSH2D HSPB6 IDO1 IFI27 IFI30 IFI35 IFI44 IFI44L IFIH1 IFIT2 IFIT3 IFITM1 IFITM3 IGF2BP3 IGFL2 IGFL3 IGFLR1 IGSF6 IKZF1 IL10RA IL12RB1 IL15 IL15RA IL18BP IL20 IL21R IL2RA IL2RG IL4I1 IL7 IRF1 IRF7 IRF8 ISG15 ISG20 ITGAL ITGAX ITGB2 ITGB7 KCTD14 KDELR3 KIAA1549L KLHL31 KLHL40 KLRB1 KLRK1 KRT19 KRT86 KYNU LAG3 LAIR1 LAMP3 LAP3 LAPTM5 LAT LBH LCLAT1 LCP2 LDB3 LETM2 LFNG LGALS2 LILRA5 LILRA6 LILRB1 LILRB2 LILRB3 LILRB4 LILRB5 LMOD2 LOXL4 LPAR6 LPXN LRRC20 LRRC25 LY6E LY86 MAGED4 MAP2 MAP4K1 MAPK8IP1 MATK MB MFAP3L MFAP5 MFSD12 MICB MILR1 MLLT11 MMP12 MN1 MNDA MOCOS MPEG1 MS4A4A MS4A6A MS4A7 MT-ND3 MX1 MX2 MYADML2 MYH1 MYH14 MYH7 MYL2 MYL3 MYO1F MYOM1 MYOZ1 NANOS1 NCAPH2 NCKAP1L NCOA7 NDRG2 NDRG4 NEB NEURL3 NFAM1 NFKBIE NGF NKG7 NLRC5 NOCT NPIPA3 NR2F1 NRAP NXPE3 OAS2 OASL OCLN ODC1 ORAI3 OSBPL1A OSCAR PARP10 PARVG PCSK6 PDE3B PDK4 PFN2 PGAM2 PGAP4 PHYH PKNOX2 PLA2G7 PLA2R1 PLAAT4 PLEK PML POF1B POLD1 PPM1H PPM1L PRB2 PRF1 PRR15L PSMB10 PSMB8 PSMB9 PSME2 PSTPIP1 PTGER3 PTGES3L PTPN7 PTPRC PTPRCAP PXDN PYCR1 PYGM RAB40B RAP1GAP RASIP1 RASSF10 RBP4 REC8 RECQL4 RENBP RGS1 RHEX RHOBTB1 RIGI RNASE6 RNF208 RNF213 RSAD2 RTN2 RTP4 SAMD9L SAMHD1 SAMSN1 SASH3 SC5D SCNN1A SDS SEC16B SECTM1 SELPLG SEMA6C SEMA6D SERPINB12 SGCE SGCG SHISA4 SIGLEC1 SIGLEC10 SIRPG SIT1 SLA SLAMF8 SLC15A3 SLC16A13 SLC16A6 SLC25A28 SLC29A4 SLC2A10 SLC37A2 SLC7A7 SLC9A4 SLCO3A1 SLN SNX20 SOCS3 SOD2 SORBS1 SORL1 SOSTDC1 SOX13 SPC24 SPI1 SPN SPOCK1 SRGN SRRM3 STAB1 STAT1 STEAP3 STIMATE-MUSTN1 SYNPO2L SYT7 TAP1 TBC1D10C TCAP THEMIS2 THRB TIGIT TIPE2 TLR3 TM7SF2 TMCC2 TMEM176B TMEM220 TMEM229B TNF TNFRSF1B TNFSF13B TNIP3 TNNC1 TRANK1 TRIM14 TRIM2 TRIM21 TRIM22 TRIM45 TSPYL4 TTLL7 TYMP TYROBP UBA7 UBE2L6 UPK3BL1 USP18 VGLL2 VIPR1 VMO1 VSIG4 VTCN1 WARS1 WAS WDFY4 WNT2B XAF1 XIRP2 XKRX ZAP70 ZBP1 ZC3H12A ZFP36 ZMYND15 ZNF365

Column: 10020_2026_1473_MOESM2_ESM.xlsx-Table_S8-Table_S8_Details_of_583_genes_significantly_differentially_expressed_in_HN2_compared_to_HN3_tumors_of_TCGA-HNSC
Genes (471): ABCA12 ABI3 ACER1 ACKR1 ACSL5 ADA2 ADAMDEC1 ADAMTS10 ADCY4 ADGRV1 ADORA2A AGAP9 AGER AIF1 AIF1L ALOX5 ALOX5AP AMT ANGPTL1 ANPEP ANXA9 AOAH APBB1IP APOBEC3D APOBEC3G APOBR APOC1 APOC2 APOE APOL1 APOL3 AQP9 ARHGAP15 ARHGAP30 ARHGAP4 ARHGAP9 ARHGDIB ATOH8 BATF BCL2A1 BEND5 BIN2 BTK BTN3A1 BTN3A2 BTN3A3 C1QA C1QB C1QC C1QTNF1 C1orf162 C2 C3 C3AR1 C4A C4B C5AR1 CALHM6 CCDC146 CCL11 CCL19 CCL3 CCL3L3 CCL4 CCL4L2 CCL5 CCL8 CCR1 CCR5 CCR7 CD14 CD163 CD2 CD209 CD247 CD27 CD300A CD37 CD3D CD3E CD3G CD4 CD48 CD5 CD52 CD53 CD6 CD69 CD7 CD72 CD74 CD79A CD79B CD86 CD8A CD8B CD96 CDC16 CDHR1 CEP128 CFB CFP CHIT1 CIITA CLCNKB CLDN11 CLDN5 CLEC2B CLEC2D CLEC4A CLEC4E CLEC5A CLEC7A CMKLR1 CMPK2 CORO1A CPNE5 CPT1B CPXM1 CPXM2 CRISPLD2 CSAG2 CSF1R CSF2RA CSF3R CST4 CST7 CTSH CTSK CTSS CXCL10 CXCL11 CXCL12 CXCL2 CXCL3 CXCL6 CXCL9 CXCR3 CXCR4 CXCR6 CYBB CYP24A1 CYP27A1 CYP7B1 CYTH4 CYTIP DERL3 DNAAF1 DNAH17 DNASE1L3 DOCK10 DOCK2 DOK2 DOK3 DUSP1 DZIP1L EFNB3 EGFL6 EGFL8 ELF5 EPSTI1 ERAP2 ETV7 EVI2A EVI2B FABP6 FAM107A FAM20A FAM78A FCER1G FCGR1A FCGR2A FCGR2B FCGR2C FCGR3A FCN1 FERMT3 FES FGL2 FGR FKBP11 FLI1 FLT3LG FMNL1 FOLR2 FOS FOXP3 FPR1 FPR3 FYB1 GBP1 GBP2 GBP4 GGTA1 GIMAP1-GIMAP5 GIMAP2 GIMAP4 GIMAP5 GIMAP6 GIMAP7 GIMAP8 GJC1 GK GLIPR1 GMFG GNLY GPR132 GPR183 GPR34 GPSM3 GSDMB GZMA GZMB GZMH GZMK GZMM HAS2 HAVCR2 HCST HK3 HLA-A HLA-B HLA-C HLA-DMA HLA-DMB HLA-DOA HLA-DOB HLA-DPA1 HLA-DPB1 HLA-DQA1 HLA-DQA2 HLA-DQB1 HLA-DRA HLA-DRB1 HLA-DRB5 HLA-F HSD11B1 HSF4 HSH2D HVCN1 IDO1 IFI30 IFIT2 IFIT3 IGFLR1 IGLL5 IGSF6 IKZF1 IL10RA IL12RB1 IL15 IL16 IL18BP IL21R IL27RA IL2RA IL2RB IL2RG IL4I1 IL7R IQGAP2 IRF1 IRF7 IRF8 ISG20 ITGA4 ITGAL ITGAX ITGB2 ITGB7 ITM2A JAML JCHAIN JSRP1 KCNJ8 KCTD14 KLHL6 KLRB1 KLRK1 KRT3 LAG3 LAIR1 LAMP3 LAPTM5 LAT LAT2 LCK LCP2 LGALS2 LILRA5 LILRA6 LILRB1 LILRB2 LILRB3 LILRB4 LILRB5 LIME1 LOC102723407 LPL LPXN LRRC25 LY6E LY86 LYL1 LYZ MAP4K1 MATK MEI1 MICB MILR1 MMP12 MNDA MPEG1 MRC1 MS4A4A MS4A6A MS4A7 MSH5 MSR1 MT1M MX1 MYO15B MYO1F MZB1 NAIP NCF1 NCF4 NCKAP1L NEURL3 NFAM1 NKG7 NLRC5 NPIPA3 NR1H3 OLR1 OSCAR OSM PAPLN PAQR8 PARP10 PARVG PECAM1 PGGHG PIK3R5 PILRA PIM2 PLA2G7 PLAAT4 PLCB2 PLD4 PLEK POF1B POU2AF1 POU2F2 PPP1R16B PPP1R3B PRB2 PRF1 PSMB9 PSTPIP1 PTGDS PTPN7 PTPRC PTPRCAP RARRES1 RARRES2 RASAL3 RASSF4 RBP5 RCSD1 REC8 RENBP RGS1 RHEX RHOH RIGI RIPOR2 RNASE6 RSAD2 RSPO3 RTP4 SAMD9L SAMHD1 SAMSN1 SASH3 SBSPON SCNN1A SEC16B SECTM1 SELL SELP SELPLG SEMA3G SERPINA1 SERPINA5 SERPINB12 SERPING1 SIDT1 SIGLEC1 SIGLEC10 SIRPB1 SIRPG SIT1 SLA SLAIN1 SLAMF7 SLAMF8 SLC1A3 SLC2A5 SLC35G2 SLC43A3 SLC49A3 SLC7A7 SLCO2B1 SNX20 SOCS3 SPATA13 SPI1 SPN SPOCK2 SRGN ST6GAL1 STAB1 SYT12 TAGAP TAP1 TBC1D10C TBXAS1 TDO2 TENT5C THEMIS2 TIGIT TIPE2 TM6SF1 TM7SF2 TMEM125 TMEM176A TMEM176B TMEM229B TMEM255B TMEM273 TNF TNFAIP3 TNFRSF1B TNFRSF4 TNFRSF6B TNFSF13B TNIP3 TRAF3IP3 TREM1 TREM2 TRIM22 TRNP1 TTLL3 TTLL7 TYROBP UBA7 UCP2 UPF3A VSIG4 WARS1 WAS WDFY4 WNT3A XAF1 ZAP70 ZBP1 ZMYND15 ZNF253 ZNF331 ZNF585B
